Gene lists read by software from the paper's tables and supplementary files (Rummagene). Names were converted to human gene symbols, whatever the organism studied; row order is not kept.

Genes (120): VKORC1, PDE1A, GRIA2, PPARG, ADRB2, LAMA1, IL6R, IL4R, FLT1, KCNH8, ESR2, ADRA2B, DRD5, SLC22A11, GUCY1B1, MTTP, PDE10A, PDGFRA, HSD11B2, PDE5A, ANGPTL3, GSK3B, CFTR, ESR1, APOB, LAMB2, ITGA2B, KCNK3, SLC29A1, ROCK2, PLAT, TLR9, SCN2A, ALDH2, SLC22A12, NDUFAF3, DPP4, FDPS, ADORA1, ALOX5, FGFR2, TYK2, SLC12A1, FGFR4, GUSB, TGFB1, CALCRL, F11, PDE7A, KCNH2, NISCH, NR3C2, ROCK1, EDNRA, FNTB, PDE4D, ADRB1, SYK, NR3C1, ABCA1, LEPR, ITGAL, ABCC8, KCNA4, JAK2, HNF4A, TNFSF13B, LIPA, CALCR, KDR, F12, CHRNB2, ACHE, ITGB3, PDGFRB, MTNR1B, FGFR1, CPS1, FN1, KCNJ2, PDE3B, LPL, CACNB2, SV2A, GPD2, NDUFS3, ADRA1B, ANGPT2, PDE8B, ABCC9, IL6ST, ACE, EDNRB, KCNJ5, CACNA2D1, FGA, LAMC2, GUCY1A1, LAMA4, CD52, COL4A4, PCSK9, TGFB2, S1PR3, KCNQ1, CD2, NDUFC1, MYH7, ITGA4, NPC1L1, CACNB3, PTGER3, PGR, AHR, HMGCR, COL4A2, LAMC1, SERPINC1, GABBR1, IL1R1
Column: 41467_2025_61423_MOESM3_ESM.xlsx-Supplementary_Data_19-Supplementary_Data_19_FDA-approved_genes_identified_by_TGVIS

Genes (121): APOB, ADRB1, LAMA1, KCNJ2, VEGFA, GUSB, ADRB2, S1PR3, SLC12A1, NDUFC1, PPARG, TGFB2, ALDH2, ABCC9, FGFR4, PLAT, ESR2, GABBR1, COL4A4, TLR9, CFTR, COL4A2, LEPR, NR3C2, PDE10A, LIPA, AHR, CACNB3, HSD11B2, PGR, CACNA2D1, SCN2A, KCNQ1, FNTB, FGFR1, HMGCR, JAK2, PTGER3, CALCRL, GUCY1B1, SLC29A1, EDNRA, KDR, GSK3B, CACNB2, CD52, KCNK3, NR3C1, MYH7, GPD2, SLC22A12, ADORA1, HNF4A, KCNH2, PDGFRB, SLC22A11, ADRA2B, ALOX5, ITGA2B, ROCK2, SV2A, TYK2, KCNA4, PDE4D, ANGPT2, PDE3B, FLT1, ABCC8, KCNH8, PDE5A, CALCR, ITGAL, FGA, CHRNB2, FDPS, DRD5, PDE8B, TGFB1, ESR1, VKORC1, IL4R, GRIA2, LAMB2, FN1, ACE, MTTP, ADRA1B, TNFSF13B, F12, LAMA4, SYK, LAMC1, PDE7A, DPP4, NDUFS3, LAMC2, CD2, LPL, F11, FGFR2, PDE1A, IL6ST, IL1R1, EDNRB, NDUFAF3, NISCH, KCNJ5, SERPINC1, ACHE, CPS1, PCSK9, MTNR1B, ROCK1, ITGB3, NPC1L1, GUCY1A1, ABCA1, PDGFRA, ITGA4, IL6R, ANGPTL3
Column: 41467_2025_61423_MOESM3_ESM.xlsx-Supplementary_Data_19-Unnamed_6

Genes (176): S1PR3, NDUFAF4, TRPA1, MC1R, FLT1, FNTA, GLP1R, ABAT, PDE1A, PTGS1, F5, MTOR, ANGPT2, SLC10A2, COL4A4, CPS1, GRIK2, ANO1, PGR, GUCY1A1, DDC, CHRM3, KCNJ3, F11, KCNQ5, CFTR, CALCRL, TNFSF13B, PTGIR, JAK2, COL27A1, PDE6C, PDE8B, TNFSF11, ITGAL, SCN5A, HTR1F, CPT2, SOST, XDH, CACNA2D3, AHR, SCN9A, TH, CACNB3, PAH, ADORA1, GHR, GABBR1, VEGFA, IL1R1, SELP, F10, GPD2, NDUFA12, FDPS, PLG, HNF4A, IL4R, CD86, IFNAR1, IL6R, SERPINA1, TBXAS1, TGFB2, PLAT, NDUFB9, LPL, KCNK3, S1PR1, SERPINC1, SLC9A3, FGFR1, ROCK2, NDUFA9, KDR, CYP3A5, LAMA2, PPARA, FLT4, PDE6D, NPC1L1, ACLY, CACNA2D1, COXFA4L2, ADRB1, KCNV2, SCN1A, PDE3A, NDUFS4, MAN2B1, FN1, GSK3B, NDUFA5, ALDH5A1, RXRA, FNTB, CACNA1D, CA9, PDE8A, IGF1R, COL18A1, ALAS1, NDUFA7, CACNA1H, ANGPTL3, ADRA1B, ALDH2, NR3C1, ODC1, KCNQ4, IL2RA, CACNA1C, IL6ST, PPARD, ABCA1, CYP3A7, KCND3, ABCC8, PCSK9, COL4A1, PPIA, PDE4A, LEPR, LAMB1, COL15A1, INSR, LIPA, KCNJ2, SOAT1, ACHE, ABCC9, MTTP, KCNJ5, LAMA3, JAK1, CALCR, ALOX5, PPARG, KCNH2, KCNB1, DPP4, OPRM1, ESR1, KCNK9, PDE7A, PDE4C, ARSB, FGFR2, KCNJ11, SCN2A, TYK2, FGFR3, KCNQ1, COL4A2, COL6A3, EDNRB, ADRA2A, BHMT2, APOB, FGA, COL4A3, FKBP1A, EDNRA, DIO1, GRIK4, KCNQ2, SYK, CACNB2, IFNGR1, IL17RA, NR1H4, ADRB2, FGG, S1PR2, SLC29A1
Column: 41467_2025_61423_MOESM3_ESM.xlsx-Supplementary_Data_20-Supplementary_Data_20_FDA-approved_Druggable_genes_identified_by_TGFM

Genes (177): ALAS1, LEPR, IL6ST, NDUFAF4, ALOX5, COL6A3, KCNJ2, PDE3A, S1PR3, CFTR, IL4R, LAMA2, SLC29A1, PLAT, SELP, COL18A1, IL1R1, FGFR2, ABCC9, PPARG, S1PR2, ACHE, ABCA1, ACLY, GPD2, PDE4C, KCNQ1, KCNH2, SOST, KCNV2, FGA, ABAT, KCNQ5, HTR1F, KCNJ3, IGF1R, IL2RA, PAH, CALCR, NDUFB9, NR1H4, F5, FGFR3, KCNB1, FGG, CPS1, LAMB1, CYP3A7, TNFSF11, NDUFA12, CACNA1D, ANO1, CPT2, MTOR, PDE8A, INSR, SCN2A, TH, ROCK2, CACNA2D3, GABBR1, FNTB, KCND3, CACNA1H, COL4A3, COL4A2, SERPINA1, ANGPTL3, TNFSF13B, MAN2B1, ABCC8, CALCRL, NR3C1, IL6R, PDE8B, ADRA1B, JAK1, PPIA, XDH, F11, PDE1A, ALDH5A1, KCNQ2, TGFB2, ALDH2, CACNA1C, SERPINC1, PTGS1, PDE6D, ADRA2A, SYK, JAK2, KCNK9, F10, CACNB3, DIO1, COL4A1, ITGAL, EDNRB, NPC1L1, ADRB1, ADA, CACNA2D1, COXFA4L2, PPARD, SCN1A, NDUFA5, OPRM1, RXRA, AHR, PLG, SLC9A3, ARSB, LAMA3, TYK2, FKBP1A, TBXAS1, LPL, CA9, FLT1, SOAT1, IFNGR1, GRIK4, CD86, KCNQ4, NDUFA9, DDC, TRPA1, VEGFA, GHR, FN1, FDPS, DPP4, SLC10A2, COL27A1, GRIK2, PDE6C, MTTP, APOB, EDNRA, PDE4A, LIPA, NDUFS4, PGR, NDUFA7, KCNJ5, CYP3A5, PDE7A, IFNAR1, ODC1, CHRM3, COL15A1, COL4A4, FLT4, GUCY1A1, HNF4A, PTGIR, ESR1, GLP1R, GSK3B, SCN9A, S1PR1, MC1R, FGFR1, SCN5A, PCSK9, IL17RA, ADORA1, KCNJ11, FNTA, KDR, ADRB2, BHMT2, KCNK3, ANGPT2, CACNB2, PPARA
Column: 41467_2025_61423_MOESM3_ESM.xlsx-Supplementary_Data_20-Unnamed_6

Genes (776): CLSTN3, IL15, TXNDC5, LRIG1, HNRNPK, FCGR2A, BDNF, TXN, MTSS2, EFNA1, TNFRSF10A, NUMB, MYDGF, QSOX1, SEMA7A, CD2AP, SUSD1, PKD1, KRT18, NIT2, LGMN, SOST, PON3, ITGB5, ENPP5, OMG, HDGF, CTSC, IL7R, ACHE, SFRP4, ADM, GLRX, SIRPB1, KLRK1, NFKB1, GYS1, ARG1, ALCAM, SIGLEC1, CPVL, SPINT1, VSIR, SPAG1, MPO, PTPRB, IL1RN, CDH3, CPXM1, CLC, PTRHD1, IGDCC4, RAD23B, CFH, IL1R1, IL6R, CA9, MAPK9, TNFSF13, CASP7, ST6GAL1, MST1, VEGFB, HDDC2, COL6A3, CTSZ, TNFRSF4, NFU1, CBS, ROBO1, PILRA, CD36, BMP6, FBN2, DCBLD2, CD86, MECR, PDZK1, CEMIP2, APOA1, LPP, COL15A1, EIF4G3, LRRC25, CD46, IRAK4, TGFA, IFNGR1, SERPINA3, FCRLB, CELSR2, TNFSF12, VPS4B, COL18A1, CASP8, NRP1, PPIF, CHCHD6, NUCB2, TIMP3, PPP2R5A, MVK, FN1, APOC1, SNX9, VEGFC, YARS1, CTSL, IGFBP2, ITGA6, AXL, CEP43, IGFBP3, AKT2, DNMBP, COL4A1, ANXA3, ESYT2, GRN, TP53BP1, CXCL6, CD226, MRC1, AZI2, GNPDA2, EIF4E, FNDC1, TXNDC15, SULT1A1, CCS, PTGR1, SNED1, FABP1, ODAM, DDHD2, GCC1, LBR, BID, MOCS2, IGF1R, PRKAR1A, MAMDC2, PRTFDC1, SRPK2, FLRT2, ACAN, HCLS1, CD302, PSIP1, CD164, FKBP14, ADAM9, GRIK2, TBC1D5, EPO, CCL11, SELPLG, CCDC50, DRG2, LY9, BACH1, IL4R, CCL24, RNF5, FGA, PECR, PHLDB1, CD101, ARHGAP5, MAP2K1, PHYKPL, CLMP, ADAM23, EIF4B, TNFRSF14, SDC4, CST3, MAP2K6, CTSH, ANGPT2, SFRP1, PRKRA, METAP2, ZBTB16, AFAP1, KLB, SEMA4D, PEPD, STX4, POMC, NFASC, AMIGO2, GSR, ENTPD6, PTP4A3, TGFBR2, IFNAR1, FGR, LRCH4, PIBF1, TST, SDCCAG8, NOS1, CDH17, OTUD7B, SERPINI1, AAMDC, MXRA8, CXCL1, CTSB, ACP1, TOP2B, PRG2, VPS53, SERPINF1, PALM2AKAP2, IST1, TIMD4, CAPG, F7, CDH1, MINK1, ADAMTSL4, HHEX, CD40, IL2RA, PM20D1, CDC26, NUDT5, CDK5RAP3, HS6ST1, TFPI, AGR2, NFATC3, ANGPT1, CACNB3, PRKG1, USP25, RBKS, TSC22D1, RHOC, TGM2, FCGR3B, EDIL3, DUSP29, BTD, LDLR, VAMP5, IPCEF1, GAS6, TFRC, CLEC4M, ZFYVE19, SRP14, SPARCL1, CRTAC1, TOP1, SCLY, FOXO3, PVR, TNFRSF11B, RILPL2, MAP3K5, THY1, GALNT5, BTN3A2, FAM20A, ISM1, PLXDC2, TBCA, GPC5, MCAM, GP1BA, WWP2, MFGE8, RAB11FIP3, GNAS, HPGDS, CRACR2A, TXNL1, PTPRC, SCARA5, LZTFL1, MATN2, ERBB4, IFI30, CPM, LRP11, MCFD2, CDKN1A, PPP1R12A, YWHAQ, BAG4, PLPBP, EVI5, IL6ST, ATXN2L, OSMR, FGD3, ANXA11, SEMA3F, PTH1R, DPP4, SORT1, DAAM1, PBLD, NOTCH3, SWAP70, CMIP, NHERF1, GALNT2, CPPED1, SNAP23, THBS2, DPP6, EPHA2, SHBG, SDC1, ABRAXAS2, ITIH3, BAIAP2, DLL1, SLA2, TGFB1, ARHGAP1, CES3, CCL20, PILRB, CGREF1, CAT, MYH9, MPI, LRRC37A2, APCS, DNAJB14, SKAP2, FABP6, BIN2, KDM3A, SOD1, MERTK, SERPING1, ST13, STAU1, LTBR, EGLN1, FGFR4, PINLYP, ANXA2, TGOLN2, LAP3, BRAP, VAV3, CDH15, TRAF3, GUSB, PNLIPRP2, QDPR, CD83, IL10RB, PDGFRA, ITGAL, PROCR, ADAMTS4, TG, HGFAC, USP8, SPOCK1, ADAMTS15, CD109, NAP1L4, MTSS1, ADH4, PECAM1, THOP1, CXCL12, MFAP5, RGMB, GFRA1, SERPINC1, RBP7, SMAD3, DCN, AP3B1, DOK2, CD84, ADAMTS8, PDCD5, APOD, ICAM1, ACVRL1, GSTA1, LAMA4, INHBB, CD300LG, NELL2, BMP4, FLI1, ECHDC3, LAMB1, ELN, SERPINF2, SCPEP1, SELP, PTPRF, GGT5, KYNU, ANKMY2, ARFIP1, CD6, HJV, TRIM24, COL9A1, ERP44, ANXA4, LILRA2, TMEM25, TNFRSF10B, TRIM58, FBLN2, VIT, SERPINB6, SMAD5, LSP1, FARSA, LY75, F11, REG1B, CD28, CD200, OBP2B, VSIG10L, B4GALT1, CD33, CXADR, CX3CL1, EFHD1, EBAG9, TRIM5, HS3ST3B1, APOH, FNTA, C4BPB, ITIH4, BAMBI, ERBB2, ERBIN, ITGAV, GDNF, FHIT, RASSF2, SESTD1, ATP5IF1, C1QTNF1, SETMAR, ASS1, SEMA3G, CD5L, MMP7, ADAM12, CLEC10A, RGS10, KDR, BCL2L1, RELT, ERN1, SIGLEC7, FAM3C, GHR, PODXL, KITLG, MMP12, PRR4, NHERF2, PXN, PPP3R1, RAB10, GGT1, ILKAP, PIK3IP1, ADAMTS13, PRTN3, PI16, PTPRZ1, TCN2, PEBP1, WASHC3, LAT, USO1, PLAT, LGALS8, PTPRN2, ASGR2, CD276, AP1G2, RABGAP1L, HEG1, MAN1A2, ADGRG1, PRSS53, AHSG, PAPPA, ASPN, SNAP25, FURIN, IL33R, IGF2R, TARBP2, APRT, TP53I3, PAMR1, SELL, CRELD1, PCSK9, PLB1, YES1, AGT, NMNAT1, CD48, PCSK7, NFATC1, KIAA0319, DCTD, SH2B3, CDA, MGMT, NEXN, TNFSF13B, APOBR, PTPRM, MAVS, CHLSN, CTSS, NUDC, SMOC2, GTPBP2, VTI1A, PDGFC, SEC31A, TTF2, CDH6, LRPAP1, TNFRSF10C, NRCAM, GIT1, RGCC, EFEMP1, FXYD5, PLXDC1, S100P, TPMT, SLMAP, DARS1, FGFR2, FAM13A, FETUB, GMPR, PGR, EIF4G1, TCL1A, CRIM1, CHMP1A, IGSF3, NID2, CD300LF, GOPC, ADGRF5, ITPR1, EGF, DPT, NFE2, MUC13, IL18R1, ARSB, NOTCH2, S100A12, FUT8, FSTL3, DAPK2, SOD3, SMAD1, UROD, SNCA, BCL2L15, CRIPTO, TGFBR3, IL34, PON2, ABL1, CCNE1, SV2A, SUOX, ASGR1, CASP10, CEACAM19, SORD, MYOM2, HLA-A, DKK3, SCARF2, GRAP2, LCAT, BTN2A1, RBPMS2, EIF2AK3, LILRB2, NCR3LG1, PDLIM5, ACE, CTRL, MSRA, CPQ, CKB, PROC, LPL, MET, EHD3, PCBD1, VEGFA, MAP2, ASAH1, VSIG2, RPE, MSR1, PLA2G15, BST1, CSF3R, PDGFRB, GIMAP7, SPP1, NINJ1, SMAD2, SCARB2, EIF2AK2, KIFBP, CCN4, BOC, AKT3, NECTIN2, GOLM2, SEPTIN9, HNMT, PDIA5, PSTPIP2, SDHB, NCF2, IL16, CSF1, MDK, C1QTNF9, RGMA, TNFSF14, ANGPTL3, PDE5A, PSRC1, ATXN3, HS1BP3, TNC, CASC3, ABO, PAM, ITGA2, CFI, BCL2, SELE, STAT5B, APPL2, DAB2, LILRB1, INSR, TIE1, TYMP, MEGF9, PRKAB1, APOE, CDH2, IGFBP7, CLIP2, SERPINH1, PROS1, ATP6V1G1, APBB1IP, LRP1, CCN3, FOXO1, MAD1L1, FOLH1, SERPINE2, FAS, TIMM10, CCER2, PSAP, COLEC12, SLC16A1, LGALS3, PPCDC, DNER, ADH1B, MAX, TTN, CALB1, LEPR, SERPINA1, DKK1, MILR1, F10, NUB1, DNAJC6, HGF, NAGPA, DRC8, FGF5, PLG, PCDH7, GIPC2, VASN, GPIHBP1, IL7, IKZF2, CXCL3, FCGR2B, MTDH, TNFSF10, GP6, FLT1, PIKFYVE, CLPP, EPHA1, CLEC11A, AOC1, BCL2L11, PLEKHO1, DNAJC21, PAG1, AMPD3, PCDH17, CUZD1, PKD2, PON1, PTPRS, VAMP8, CCL2, BTC, CEP85, VCAM1, PRL, TRIAP1, HSPG2, TF, DTNB, FLT4, PLTP, FCN1, MAP4K5, IL36R, VCAN, COMP, ELAC1, DAG1, GRP, MYL3, ADAM15, RSPO3, CD209, UMOD, SMOC1, KIT, HYAL1, DDC, FLT3, IL18RAP, FGFBP3, VTA1, YAP1, FST, NPDC1
Column: 41467_2025_61423_MOESM3_ESM.xlsx-Supplementary_Data_21-Unnamed_1

Paper: PMC12223092
